Paper: PMC6690004
Gene lists read by software from the paper's tables and supplementary files (Rummagene). Names were converted to human gene symbols, whatever the organism studied; row order is not kept.

Column: Data_Sheet_1.docx-0-gestational_cytokine; Data_Sheet_1.docx-1-gestational_cytokine; Data_Sheet_1.docx-2-gestational_cytokine
Caption: No association of maternal IL-13 to the other subscales of the SDQ was observed (**Supplementary Table 1**)  Click here for additional data file
Genes (6): CCL2, IL10, IL13, IL4, IL5, IL6
